Paper: PMC7602539
Gene lists read by software from the paper's tables and supplementary files (Rummagene). Names were converted to human gene symbols, whatever the organism studied; row order is not kept.

Column: antioxidants-09-00999.nxml--Channel_Molecule
Caption: activity have been shown to be increased by CH and coupled to enhanced vasoconstriction (**Table 2**)  Ca2+ influx in CH-induced PHL-type VGCCT-type VGCCTRPC1TRPC6TRPV4ASIC1Orai1Orai2Orai3STIM1STIM2MSC
Genes (7): ASIC1, MSC, STIM1, STIM2, TRPC1, TRPC6, TRPV4
